Source: Rummagene, which extracts columns of genes from supplementary tables. Genes are given as human symbols even where the study used another organism, and not in the table's order.

Genes (9): SOD2, GSTM1, GSR, GSTA1, NQO2, GPX2, NQO1, SOD1, GPX3
Column: mmc2.docx-1-Genes

Paper: PMC10914584
